Gene lists read by software from the paper's tables and supplementary files (Rummagene). Names were converted to human gene symbols, whatever the organism studied; row order is not kept.

Genes (10): BCL2L1, F2, MAPK1, MAPK14, MDM2, MMP2, MMP9, PTGS2, SRC, TGFB2
Column: medi-101-e28787.nxml--Targets
Caption: Cytoscape network analysis shows that Myricanone's Degree is 23, Betweenness Centrality is 0.202**5**  Characteristic parameters of target nodes of main active components of Ligusticum wallichiMAPK1MAPK14SRCBCL2L1MDM2PTGS2TGFB2F2MMP2MMP9

Paper: PMC8830865
